Gene lists read by software from the paper's tables and supplementary files (Rummagene). Names were converted to human gene symbols, whatever the organism studied; row order is not kept.

Genes (1651): AAK1, AARS1, ABCA7, ABCB8, ABCB9, ABCC3, ABCC5, ABCC8, ABCC9, ABCF1, ABCF2, ABHD5, ABHD8, ABI2, ABLIM2, ACADS, ACAT1, ACBD3, ACD, ACER3, ACSL4, ACSL5, ACSL6, ACSS1, ACSS2, ACTB, ACTN1, ACTN4, ACTR3, ACVR2B, ACY3, ADAM12, ADAM15, ADAM8, ADAMTS2, ADAMTS4, ADAT2, ADGRE1, ADGRG5, ADHFE1, ADIPOR2, ADK, ADPRHL1, ADSS1, AEBP1, AFMID, AGAP1, AGPAT4, AGPS, AGTRAP, AHCTF1, AHNAK2, AHRR, AHSP, AIF1, AIG1, AK3, AKAP6, AKAP7, AKAP8L, ALAS2, ALDH18A1, ALDH1A2, ALDH1L2, ALDH2, ALDH3B1, ALDH4A1, ALG14, ALG5, ALG8, ALKBH3, ALOX5AP, ALYREF, AMBRA1, AMIGO1, AMZ2, ANAPC13, ANAPC2, ANAPC7, ANGPTL1, ANGPTL2, ANKRD13A, ANKRD24, ANLN, ANO10, ANP32A, ANPEP, ANXA2, ANXA3, ANXA5, AP1M1, AP1S1, AP2M1, AP2S1, APAF1, APBB1IP, APIP, APLP2, APOBR, APOE, APP, AQP1, ARAP1, ARF3, ARF4, ARF6, ARFGAP3, ARHGAP20, ARHGAP24, ARHGAP30, ARHGAP45, ARHGDIB, ARHGEF19, ARL11, ARL2, ARL6, ARL6IP1, ARMC10, ARMCX2, ARMCX3, ARPC1A, ARPC1B, ARPC4, ARPC5, ARRB2, ARRDC4, ART4, ART5, ASAH1, ASB10, ASB13, ASCC1, ASF1B, ASNS, ASPSCR1, ATE1, ATF4, ATF5, ATF6B, ATG10, ATG2A, ATIC, ATP1B3, ATP5PF, ATP6AP2, ATP6V0D1, ATP6V0E2, ATP6V1A, ATP6V1B2, ATP6V1C1, ATP6V1G2, ATP6V1H, ATP8B1, ATPAF2, ATXN2, AUP1, AURKA, AVEN, B3GALNT1, B9D1, BAD, BAG6, BCAT1, BCKDHA, BCKDK, BET1L, BGN, BICC1, BIN1, BIRC5, BLM, BLVRA, BLVRB, BMP1, BMP7, BOK, BOLA2, BPNT2, BRI3, BRIX1, BTBD6, BTK, BZW1, BZW2, C1QA, C1QB, C1QC, C1QTNF4, C2, C3, C4B, CACNB3, CALCOCO1, CAMK2A, CAMK2B, CAMK2G, CAMK2N1, CAMTA2, CAPG, CARHSP1, CASK, CASKIN2, CASP1, CASP4, CASP8, CASP9, CASQ2, CAV3, CBFB, CBR1, CBR3, CCDC117, CCDC127, CCDC50, CCDC88A, CCL2, CCL3, CCL4, CCL7, CCN4, CCN5, CCNB1, CCNC, CCND2, CCNE1, CCR5, CCT3, CD180, CD22, CD248, CD274, CD276, CD300LG, CD33, CD44, CD52, CD53, CD63, CD68, CD84, CD86, CD99L2, CDC14B, CDC20, CDC42, CDC42EP5, CDC42SE1, CDC7, CDCA2, CDCA3, CDCA4, CDCA7, CDH13, CDIPT, CDK14, CDK16, CDK2, CDK5RAP1, CDK8, CDKN1A, CDKN1C, CDNF, CDR2, CDS2, CDT1, CEACAM1, CELSR2, CENPA, CENPL, CEP112, CEP83, CEP85, CERCAM, CERS2, CETN3, CFDP1, CFL1, CFP, CH25H, CHAC1, CHAF1A, CHAF1B, CHCHD4, CHCHD6, CHFR, CHMP7, CHPT1, CHST12, CIB1, CIDEB, CISD1, CKLF, CKM, CLEC4D, CLEC5A, CLEC6A, CLEC7A, CLIC1, CLN5, CLPB, CLPTM1, CLPX, CLSTN1, CLTA, CLTB, CMPK1, CMTM7, CMTM8, CNDP2, CNGA3, COA4, COG1, COG3, COG4, COG6, COL12A1, COL14A1, COL16A1, COL1A1, COL3A1, COL5A1, COL6A1, COLGALT1, COMMD10, COMMD4, COMMD6, COPS6, COPZ1, COQ4, COQ8A, CORO1A, CORO1C, CORO6, COTL1, COX15, COX4I1, COX6A1, COX7A1, CPEB3, CPNE2, CPNE8, CPT1B, CPXM1, CRCT1, CREB3, CRELD1, CRLF3, CRLS1, CRYBA4, CRYZL1, CSF1, CSF2RA, CSNK1G3, CSTB, CSTF3, CTDSP1, CTF1, CTNNAL1, CTPS1, CTSB, CTSC, CTSE, CTSK, CTSZ, CUL7, CUZD1, CXCL1, CXCL10, CXCL16, CXCR5, CYB561, CYB5R1, CYBA, CYC1, CYCS, CYFIP2, CYLD, CYP7B1, CYTH1, DAB2, DAG1, DAP3, DBN1, DBNL, DBT, DCAF4, DCAKD, DCT, DCUN1D2, DCXR, DDAH1, DDO, DDR1, DDRGK1, DDX17, DEDD2, DEGS1, DENND1C, DENND2B, DENND3, DEXI, DGAT2, DGCR6, DGUOK, DHDDS, DHDH, DHRS1, DHRS7B, DHX33, DHX58, DIP2B, DLG2, DLGAP4, DLST, DMWD, DNAJC27, DNAJC30, DNMT3L, DOCK1, DOK3, DOT1L, DPEP2, DPH2, DPM2, DPM3, DPP3, DPP7, DPP8, DPY30, DPYSL3, DPYSL4, DRC8, DRD2, DROSHA, DTNA, DTYMK, DUSP1, DUSP28, DYNLL1, DYNLRB2, DYNLT2B, E2F1, E2F2, EBNA1BP2, EBPL, ECHDC2, ECHDC3, ECHS1, ECM1, EDEM2, EDNRB, EEF1A1, EEF1A2, EEF1E1, EFEMP2, EFNB3, EGLN1, EGR1, EGR2, EHD1, EIF4A1, EIF4B, EIF5, EIF6, EIPR1, ELOVL1, EMC4, EMILIN1, EML1, EMP1, EMP3, ENPP1, ENPP4, ENTPD4, ENTPD5, EPAS1, EPC1, EPDR1, EPS15, EPS15L1, EPSTI1, ERCC4, ERGIC1, ESPN, ESRRB, ESYT1, ETFA, ETHE1, EVI2A, EVI2B, EVI5, EXOC3, EXT2, F2R, F8A1, FAF1, FAF2, FAH, FAHD2A, FAM131A, FAM234A, FANCD2, FAR1, FASTKD1, FBLN2, FBN1, FBXL22, FBXO21, FBXO44, FBXW4, FCER1G, FCGR1A, FCGR2B, FCRLA, FEN1, FERMT3, FETUB, FGD6, FGF13, FGFBP3, FGL2, FHL1, FIS1, FKBP10, FKBP11, FKBP4, FLCN, FLII, FLNA, FLT1, FLVCR2, FMO1, FNDC5, FOLR2, FOS, FOXRED1, FPR2, FRZB, FSD2, FSTL1, FUBP3, FXN, FXYD5, FYB1, FYRD1, FZD10, G3BP1, G3BP2, GAA, GAB1, GADD45G, GAK, GALM, GALNT1, GAR1, GAS6, GATB, GBA1, GCDH, GCHFR, GCLM, GDF15, GFI1B, GHR, GIGYF2, GJA5, GLIPR2, GLRX5, GLT8D1, GMDS, GMFG, GMPPB, GMPR, GMPR2, GNA11, GNA12, GNAI2, GNB1, GNB2, GNB3, GNB5, GNG2, GNG7, GNL3, GNPAT, GNPTAB, GNPTG, GORASP1, GOT2, GPATCH1, GPATCH4, GPN2, GPNMB, GPR137B, GPR153, GPR176, GPR22, GPR34, GPR65, GPRASP1, GPT, GPX1, GPX7, GRB14, GRHPR, GRINA, GRN, GRSF1, GSPT1, GSTK1, GSTO2, GTF2E2, GTF2F2, GTF2H5, GTF2IRD2, GTPBP2, GTSE1, GUCA1A, GUK1, GUSB, GYPA, GZF1, GZMM, H2AC12, H2AC15, H2AC7, H2AZ1, H2BC11, H2BC12, H2BC14, H2BC21, H2BC9, H3-3A, H4C11, H4C8, H4C9, HAVCR2, HBS1L, HCLS1, HCN2, HDAC11, HDAC5, HDAC7, HDHD5, HDLBP, HEATR1, HECTD2, HEMGN, HERPUD1, HES6, HEXA, HEXB, HEXIM1, HFE, HGSNAT, HIGD2A, HJV, HK3, HMGCS2, HMGN3, HMGN5, HMOX1, HNRNPAB, HNRNPL, HNRNPLL, HPGD, HPRT1, HPS3, HPSE, HRC, HS6ST1, HSD17B12, HSPD1, HTATIP2, HTRA1, HVCN1, IARS1, ICAM1, IDH1, IDH3A, IER3IP1, IER5L, IFI30, IFIT3, IFITM2, IFITM3, IFNLR1, IFT140, IFT20, IFT27, IFT81, IGF1, IGFBP7, IGSF1, IL10RA, IL13RA1, IL17RA, IL2RG, IL4I1, IL6, ILK, IMPACT, INCENP, ING4, INHBA, INPP5A, INPP5E, INSL6, INTS4, IPMK, IPO13, IQGAP1, IRF2BP1, IRF5, IRF9, IRX4, IRX5, ISCA1, ISY1, ITGA5, ITPRID2, IVD, JAG2, JAM2, JPH2, JUNB, KANK1, KANK2, KANK3, KAT5, KBTBD4, KBTBD7, KCMF1, KCNA7, KCNAB2, KCNB1, KCNE5, KCNIP2, KCNJ12, KCNJ4, KCNK13, KCNK3, KCNN4, KCNV2, KCTD6, KDELR3, KDM1B, KEL, KIF2C, KLF1, KLHDC1, KLHL10, KLHL21, KLHL24, KLHL6, KMT5A, KNTC1, KREMEN1, KRT10, KRT222, L2HGDH, LAGE3, LASP1, LAT2, LCN2, LCP1, LDHD, LEPROT, LGALS3, LGALS3BP, LGALS4, LGALS8, LGALS9, LGI2, LGMN, LHFPL2, LIFR, LILRB4, LIMA1, LIMS2, LIN54, LIN7B, LITAF, LLGL1, LLGL2, LMAN2L, LMF1, LMNA, LMTK2, LOX, LOXL1, LPCAT2, LPXN, LRATD1, LRBA, LRP1, LRP11, LRP12, LRP4, LRRC10, LRRC20, LRRC49, LRRK1, LSM14A, LST1, LTO1, LTV1, LXN, LY86, LY9, LYNX1, LYSMD4, LYZ, MACROD1, MAD2L1, MAGED2, MAGIX, MAK16, MAN2B1, MANBA, MAP4K2, MAPK12, MAPK14, MAPK8, MAPKAPK3, MAPRE2, MARCKSL1, MARCO, MCAM, MCC, MCEE, MCF2L, MCFD2, MCM2, MCM3, MCM4, MCM5, MCM6, MCOLN1, MCOLN2, MDN1, ME2, MED16, MED18, MED22, MED25, MED7, MEIS1, MEIS2, MEOX1, MFAP2, MFAP5, MFF, MFGE8, MFSD1, MGLL, MGRN1, MICAL1, MIF4GD, MIPEP, MKKS, MKNK2, MKRN2, MLLT11, MLXIPL, MMAB, MMP12, MMP14, MMP2, MMP3, MNS1, MOB1A, MOB3A, MOGS, MORF4L2, MOSPD1, MOV10L1, MPHOSPH6, MPND, MPP1, MPV17, MRC1, MREG, MRPL17, MRPL18, MRPL22, MRPL34, MRPL4, MRPL49, MRPL55, MRPL9, MRPS25, MRPS30, MRRF, MS4A7, MSH6, MSN, MSRB2, MTAP, MTCH2, MTHFD2, MTMR4, MTMR9, MTOR, MTPN, MUS81, MVP, MXRA8, MYCBP, MYD88, MYH2, MYH9, MYL6, MYO18A, MYO1F, MYO5A, MYO7A, MYO9A, MYO9B, MYRIP, NAA15, NAA35, NACC2, NADK, NAE1, NANS, NAP1L1, NAPA, NAPRT, NARS1, NASP, NCAPG2, NCAPH, NCF4, NCKAP1L, NCOA5, NCSTN, NDC80, NDUFA6, NDUFA8, NDUFA9, NDUFAF1, NDUFB3, NDUFB6, NDUFS2, NDUFS8, NDUFV1, NECAP2, NECTIN2, NECTIN3, NEDD1, NELFE, NEO1, NFKBID, NFKBIE, NFKBIZ, NHERF4, NHLRC1, NHP2, NIBAN2, NIFK, NIP7, NIPA1, NIT2, NKD2, NLGN2, NME1, NME5, NMRAL1, NMT1, NNMT, NOL12, NPM1, NPM3, NQO2, NR1I4, NRAS, NRBP2, NRDC, NRM, NRROS, NSMCE2, NTAN1, NTMT1, NUB1, NUBP1, NUBP2, NUDT1, NUDT18, NUDT5, NUDT8, NUP58, NUPR1, NUSAP1, NUTF2, NXT1, NXT2, OAT, OGDH, OLFML1, OLFML3, OPLAH, OPTN, ORC6, OS9, OSBP2, OSBPL9, OSGEPL1, OSM, OSMR, OTUD7B, OXNAD1, P2RX4, P2RY1, P2RY13, P2RY6, P3H3, PA2G4, PABIR2, PABPC4, PACRG, PACSIN3, PAF1, PAIP2B, PANK1, PANX1, PAPOLG, PAPSS1, PBK, PBRM1, PCBD2, PCCA, PCCB, PCDHA6, PCMT1, PCNT, PCOLCE, PCYOX1, PCYT1A, PCYT1B, PCYT2, PDCL, PDE1A, PDE4A, PDE4DIP, PDGFC, PDHA1, PDIA5, PDK2, PDLIM7, PEBP1, PEX6, PF4, PFKL, PFKM, PGAM1, PGD, PGM5, PHETA1, PHF11, PHF7, PHGDH, PHOSPHO2, PHPT1, PHYKPL, PIAS3, PIK3IP1, PIM3, PIP4K2A, PIP4K2B, PIP4P2, PITPNA, PITPNC1, PKIG, PKP2, PLA1A, PLA2G15, PLAA, PLAC8, PLD3, PLD4, PLEKHA4, PLEKHO2, PLIN3, PLIN4, PLK1, PLK3, PLK4, PLOD3, PLPBP, PLPP7, PLSCR1, PLXNB1, PML, PMM1, PMM2, PMP22, PNKD, PNO1, PODXL2, POGLUT1, POGLUT2, POLDIP2, POLE3, POLG, POLR1A, POLR2H, POLR2J, POLRMT, POMT2, PON2, PON3, POPDC1, POPDC2, PPA2, PPIC, PPIF, PPM1A, PPM1K, PPM1L, PPP1R13B, PPP2CA, PPP2R5C, PPP2R5D, PPP2R5E, PPP3CC, PPP5C, PPP6C, PRC1, PRCP, PRDX1, PRDX2, PRDX4, PRDX5, PRELID3B, PREP, PRKCB, PRKCD, PRKX, PRODH, PROS1, PRPF19, PRPF40A, PRR13, PRR7, PRSS36, PSAT1, PSIP1, PSKH1, PSMA2, PSMA4, PSMA5, PSMA7, PSMB3, PSMC2, PSMC3IP, PSMC4, PSMC5, PSMD13, PSMD14, PSMD7, PSMD8, PSME1, PSTPIP1, PSTPIP2, PTBP1, PTDSS1, PTGIS, PTGR2, PTK2, PTP4A3, PTPN1, PTPN12, PTPN6, PTPRE, PTPRS, PTX3, PXMP2, PXMP4, PXYLP1, PYCR2, PYGM, QPCT, QTMAN, RAB11FIP3, RAB15, RAB24, RAB32, RAB34, RAB3A, RAB3GAP2, RAB40C, RAB4B, RAB5A, RAB6B, RAB8B, RAC2, RALB, RALY, RAMP1, RAP1B, RAP1GAP2, RAP2B, RAPGEF4, RAPSN, RARB, RASSF5, RAVER1, RBFOX1, RBL1, RBM15, RBM38, RBM8A, RBMS1, RBMS3, RBPMS, RCAN2, RCL1, RCN3, RCSD1, RDH11, RDM1, REEP5, REEP6, RELA, RELB, RENBP, REPIN1, REPS1, RETSAT, REXO2, RFX1, RGS10, RGS16, RHOBTB2, RHOC, RHOG, RHOT2, RIC8B, RILPL1, RMND1, RNASE4, RNASEH2C, RNF114, RNF123, RNF135, RNF145, RNF166, RNF4, RNF40, RNF5, RNPEPL1, ROBO1, ROM1, RORC, RP9, RPL13A, RPL22, RPL31, RPL38, RPL4, RPN2, RPS26, RPS6KA1, RPS6KA4, RPUSD4, RRAGC, RRAS, RRBP1, RREB1, RRM1, RRM2, RSAD2, RSPH1, RTL6, RTN2, RTN4, RUFY4, RUSC1, RXRB, RXRG, S100A1, S100A11, S100A13, S100A4, S100A6, S1PR5, SAMD10, SAMHD1, SAMSN1, SAP30L, SARAF, SART3, SAT2, SCAMP4, SCAMP5, SCAND1, SCARA3, SCARF1, SCHIP1, SCN4B, SCUBE2, SDC3, SDCBP, SDF4, SEC11A, SEC13, SEC16B, SEC22B, SEC61A1, SEC61B, SEC63, SELENON, SELPLG, SEMA3F, SERPINF1, SERPING1, SESN1, SF3A3, SFRP2, SGPL1, SH2B1, SH3BGRL, SH3BGRL3, SH3BP2, SH3GL1, SH3KBP1, SH3PXD2B, SH3RF2, SHC1, SHISA5, SHMT2, SIAH2, SIDT2, SIGLEC1, SIRPA, SIRPB1, SIRT2, SIRT3, SIRT7, SKAP2, SKIC8, SKIL, SLA, SLAMF9, SLC10A3, SLC11A1, SLC12A7, SLC15A3, SLC16A8, SLC22A1, SLC22A5, SLC25A11, SLC25A12, SLC25A14, SLC25A15, SLC25A26, SLC25A29, SLC25A37, SLC25A38, SLC25A42, SLC25A5, SLC2A1, SLC2A6, SLC30A7, SLC35A4, SLC35B3, SLC35B4, SLC36A2, SLC39A11, SLC39A6, SLC40A1, SLC41A2, SLC41A3, SLC46A3, SLC47A1, SLC4A1, SLC52A1, SLC5A6, SLC66A1, SLC66A3, SLC6A9, SLC75A1, SLC7A3, SLC7A4, SLC7A8, SLC9A9, SLCO1C1, SLX4, SMARCB1, SMARCC2, SMARCE1, SMPD2, SMTN, SNAI1, SNAI3, SNN, SNRK, SNRPD1, SNX10, SNX2, SNX21, SNX4, SNX7, SOAT1, SOCS2, SOCS3, SOX9, SP140, SPAG5, SPARC, SPAST, SPCS3, SPDL1, SPECC1L, SPG21, SPHK1, SPIC, SPINK4, SPP1, SPPL3, SPRR1A, SPRYD4, SPSB1, SRA1, SRC, SRD5A3, SRI, SRL, SRM, SRPK3, SRPX2, SRSF2, SRSF6, SRXN1, SSPN, SSR3, SSR4, SSRP1, SSU72, STAB1, STARD3NL, STAT3, STK4, STX4, STX7, STXBP2, SUDS3, SUOX, SUPV3L1, SVEP1, SYF2, SYNGR1, SYNJ2BP, TAB3, TAC1, TAF11, TAL1, TARS3, TBC1D10C, TBC1D2B, TBCA, TBCB, TBCD, TBXAS1, TCEA2, TCEA3, TCEAL9, TCF15, TCF19, TCF21, TCIRG1, TDRD3, TECR, TEF, TEX11, TEX261, TEX9, TFB2M, TFPT, TFRC, TGFB2, TGFBR1, TGFBR2, TGFBRAP1, TGIF1, THAP11, THAP12, THBS1, THBS2, THBS3, THG1L, THY1, THYN1, TIMP1, TIPE2, TIPIN, TK2, TLR2, TLR7, TLR8, TMBIM1, TMBIM4, TMED1, TMED3, TMED4, TMED9, TMEM106A, TMEM107, TMEM116, TMEM132A, TMEM134, TMEM135, TMEM141, TMEM143, TMEM167A, TMEM176B, TMEM183A, TMEM184B, TMEM205, TMEM209, TMEM42, TMEM43, TMEM50B, TMEM63B, TMEM68, TMEM70, TMEM82, TMEM97, TMOD4, TMSB10, TNC, TNFRSF11A, TNFRSF11B, TNFRSF18, TNFRSF1A, TNNI3K, TNNT1, TNXB, TOLLIP, TOP2A, TP53, TPBG, TPCN1, TPM3, TPM4, TPP2, TPRA1, TPX2, TRAFD1, TRAP1, TRAPPC9, TREM1, TREM2, TREML4, TRIB3, TRIM10, TSC2, TSC22D4, TSFM, TSPAN33, TSPO, TSR2, TTC13, TTC17, TTC19, TTC27, TTC3, TTC5, TTF2, TTLL1, TTYH2, TUBA1A, TUBA1B, TUBA1C, TUBB, TUBB2B, TUBB6, TUFM, TWNK, TXNDC5, TXNL4B, TXNRD2, TXNRD3, TYMS, TYROBP, UAP1L1, UBAC1, UBAC2, UBAP2L, UBE2B, UBE2E2, UBE3B, UBE4B, UBQLN1, UCK2, UGCG, UHRF1, ULK2, UNC93B1, URM1, USP16, USP18, USP22, USP39, USP46, VAMP2, VASN, VAT1, VAV1, VAV3, VCAM1, VEGFB, VEGFD, VIM, VKORC1, VMP1, VPS16, VPS4A, VRK2, VSIG4, WAS, WBP11, WDR1, WDR70, WDR75, WLS, WNK1, WNK2, YBX2, YIF1A, YIPF1, YWHAH, YWHAZ, ZBTB17, ZC3H3, ZCCHC14, ZDHHC13, ZDHHC7, ZFAND2A, ZFTRAF1, ZFYVE21, ZMAT3, ZMIZ2, ZMYND11, ZNF394, ZRSR2, ZSCAN2, ZW10, ZXDC, ZYX
Column: elife-30054-supp1.xlsx-Heart-DEG-ILMN_Gene
Caption: when compared to Wt + and Tg - mice (FDR < 5%, Figure 7a, **Supplementary file 1**)  Differentially expressed genes after frataxin knockdown and rescue.Genes with a significant differential expression in frataxin knockdown mice versus control in heart, cerebellum and DRG tissues are provided

Genes (590): ABCF2, ABCG4, ABHD5, ABI1, ACAA2, ACADSB, ACAT2, ACOT1, ACOT7, ACOT8, ACSL1, ACSL3, ACSS1, ACSS2, ADD1, ADH1A, AFMID, AIF1, AIFM2, AK3, ALAS2, ALDH1L1, ALDH2, ALDH4A1, ALDH6A1, ALKBH4, ALOXE3, ALYREF, ANK1, ANK2, ANKMY2, AP1M1, AP4S1, APH1B, APOC1, APOC3, APOE, ARFRP1, ARIH1, ARRDC4, ASIC1, ASIC2, ASPHD1, ATAD2, ATAD3A, ATCAY, ATP13A4, ATP2A2, ATP6V0D1, ATP9A, ATP9B, ATXN2L, AVEN, AXL, B2M, BBC3, BCAP29, BCCIP, BDNF, BEX3, BLOC1S6, BLVRA, BLVRB, BMPR1A, BMPR1B, BMX, BPNT2, C1QC, CABP2, CACNA1G, CAPN2, CASP1, CAV1, CAVIN3, CBX8, CCDC117, CCDC120, CCDC3, CCDC80, CD14, CD200, CD53, CD70, CD81, CDK19, CDK2, CDK5, CDKN2C, CEND1, CFL2, CGGBP1, CGRRF1, CHD1, CHMP7, CHRD, CIB2, CIRBP, CLCN3, CLEC7A, CLK2, CLOCK, CLPTM1L, CMTM6, CNNM2, COG1, COG6, COL17A1, COL23A1, COL9A2, COPG1, COTL1, CPNE9, CPSF4L, CREB3L2, CRELD1, CRELD2, CRIP2, CRLS1, CRYAB, CSRNP2, CTNNA1, CXADR, CXCL1, CXCL14, CXCR4, CYB5R3, CYB5R4, CYBA, CYCS, CYP7B1, DAG1, DAZAP2, DBP, DCAF7, DCAKD, DENND6B, DIS3L, DKK3, DNAJB9, DOCK1, DOK3, DPH3, DPP3, DPY30, DPYSL4, DRD5, DTNB, DUSP11, DYNLT3, ECI2, EDNRB, EEF1A2, EFHD1, EIF4E2, ELF1, ELOB, EMC3, EMP2, EPM2AIP1, ESM1, ETFDH, ETHE1, ETNPPL, ETV4, EWSR1, FABP5, FADS3, FAIM2, FAM234A, FBXO2, FBXO9, FBXW4, FBXW8, FCGR2B, FGFBP3, FKBP4, FMOD, FXN, FXYD6, FYN, GAB1, GABARAPL2, GABRB3, GADD45G, GALC, GAMT, GATB, GDPD2, GGACT, GHITM, GLDC, GMFG, GMPR, GNA12, GNAQ, GNAT1, GNB4, GNG10, GOLGA2, GOLT1B, GOSR2, GOT1L1, GPD2, GPR17, GPRC5B, GPX3, GRB14, GREB1, GSTK1, GSTM1, GSTT1, GTPBP1, GTPBP2, H3C6, H4C11, H4C3, HACL2, HADHB, HBS1L, HCFC1, HECTD2, HFE, HMG20B, HMGB2, HOMER1, HPGD, HRH3, HSD11B1, HSD17B11, HSD3B7, HSP90AB1, HSPA1A, HSPA2, HSPB1, HSPB8, HSPH1, ICAM1, IDH2, IFT20, IGFBP5, IL17D, INO80C, INPP5E, INTS6L, IPMK, IQGAP2, ITGAE, IVD, KBTBD4, KCNE5, KCNK1, KCNN1, KCTD10, KLHL36, KLHL6, KRAS, KRT24, LAGE3, LAMP2, LAPTM5, LBH, LCAT, LDAF1, LDHD, LEFTY1, LENG9, LGALS3, LGALS3BP, LGALS8, LIFR, LIG1, LIMK2, LIN7B, LIPK, LMAN2, LONRF2, LPAR6, LPIN1, LRFN3, LRP1, LRP11, LRRC20, LRRK2, LSM6, LTO1, LUZP1, LY6G6D, LYNX1, LYPD1, LYSMD1, LYZ, MAL, MANSC1, MAPK12, MAPK8IP2, MARCKS, MARCKSL1, MATK, MED23, MED27, MGST1, MICU2, MIF4GD, MKKS, MNAT1, MOBP, MOSPD1, MPND, MRC2, MREG, MRPL35, MRPS12, MRPS25, MRPS27, MSRB2, MTHFSD, MUSK, MUSTN1, MX2, MYO1F, MYO5A, MYT1, NAPRT, NCAPG2, NDRG2, NECTIN2, NHLRC2, NIBAN2, NNAT, NOL4, NOP56, NOTCH1, NRL, NRN1, NSMCE1, NTAN1, NUDT9, NUTF2, NVL, OLFML1, OMG, OPN1SW, P2RY6, PABPC1, PANK1, PANK2, PCCA, PCDH18, PCDH20, PCSK2, PCSK7, PCYOX1L, PDGFC, PDIA4, PDIA6, PDLIM2, PDLIM4, PDP1, PDXP, PELI2, PEX5L, PFKL, PGM2, PGP, PHEX, PHF11, PIGH, PLA2G4E, PLAA, PLAAT1, PLCL2, PLPP5, PMEPA1, PML, PODXL2, POLR1D, POLR2D, POLR2J, POP5, PPM1K, PPP1R16B, PPP1R2, PPP1R3C, PPP2R5D, PPT1, PRDX1, PREP, PRKCZ, PRKX, PROM2, PROS1, PRPF40A, PRPF8, PRPH2, PRR13, PSMD5, PTGER4, PTN, PTP4A2, PURG, PXMP2, PXT1, RAB11FIP3, RAB31, RAB8A, RABAC1, RAC3, RAMP3, RANBP9, RANGRF, RAP1B, RAPGEFL1, RARB, RAVER1, RB1, RBM4, RCAN2, RCSD1, REEP6, REM2, RFNG, RGS16, RHEBL1, RHOBTB2, RHOBTB3, RHOC, RHOF, RHOG, RHOT2, RIDA, RIN2, RMND1, RNASEH2C, RNF11, RNF138, RNF5, RNFT2, RPF2, RPL3, RPL31, RPP21, RPRML, RTEL1, RTL6, S100A1, S100B, SAC3D1, SAG, SAMD4A, SAP30L, SCNN1G, SEC61A1, SELENON, SELENOP, SELPLG, SERBP1, SH3BGRL, SHF, SIL1, SIRAL1, SLAMF8, SLAMF9, SLC16A9, SLC1A2, SLC25A15, SLC2A9, SLC38A5, SLC39A12, SLC45A4, SLC46A3, SLC6A13, SLTM, SMAP2, SMARCE1, SMPD3, SNCA, SNIP1, SNX4, SOAT1, SOCS3, SORCS2, SORT1, SP7, SPAG1, SPATA2L, SPDL1, SPRN, SRP14, SRSF6, SSBP3, SSPN, ST6GALNAC4, STIP1, STX4, STX7, SUGP2, SURF2, SYPL1, TADA3, TAF11, TAGLN3, TAP2, TASP1, TBC1D25, TBX1, TCEAL1, TDP1, TDRKH, TEC, TFB1M, TGFB2, TGFBR3, THAP11, THY1, TIMELESS, TIMM10B, TIMP1, TJAP1, TLR2, TM2D3, TMED10, TMEM100, TMEM132E, TMEM169, TMEM176B, TMEM209, TMEM42, TMEM50B, TMEM9, TNC, TP53, TPD52, TPP1, TPP2, TPRKB, TRAF7, TRAM1, TRAPPC6A, TREM2, TRIM67, TRPM6, TRPS1, TRRAP, TSPAN14, TSPAN17, TSPAN2, TSPAN6, TST, TTL, TUBB2B, TUFT1, TXNL4B, TYROBP, U2AF2, UBAP2L, UBE2D3, UBE2L6, UBXN1, ULK2, UNC93B1, USP30, USP39, USP4, VAMP1, VCAM1, VEGFB, VKORC1, VKORC1L1, WDR45B, WDR77, WFDC1, WIZ, WLS, WNT7B, XBP1, XPO4, XTBD1, YTHDF3, ZBTB33, ZBTB8B, ZDHHC14, ZDHHC7, ZFHX4, ZFP3, ZFP36, ZFP36L1, ZFYVE21, ZIC3, ZMIZ2, ZXDC
Column: elife-30054-supp1.xlsx-Cerebellum-DEG-ILMN_Gene

Genes (171): ACOT1, ACSS2, ADAMTS20, ADAMTS8, AIF1, AKAP7, ALDH1A3, ALKBH3, ANKRD12, AOC1, APLP2, ATF5, BMP7, BPNT2, C1QB, C1QC, C3AR1, CCL11, CCN1, CCN2, CD68, CFL1, CLEC7A, CNTFR, COG6, COL15A1, COL5A2, COL6A1, COMP, CPOX, CREBBP, CRYGS, CRYM, CSRP2, CTNNAL1, CTSG, CTSS, DBP, DCAF7, DDX5, DIO3, DKK3, DKK4, DKKL1, DPP3, DPP8, DUOX2, DUSP6, EFR3A, EGFR, EGR1, EIF3J, ELMO2, ELN, ELOVL6, EMID1, EPAS1, ERRFI1, ETNPPL, EXOSC7, FAM234A, FBN1, FLT1, FRG1, FXN, GATAD1, GNA12, GPNMB, GRPEL1, GTF2I, GUSB, GYG1, HSD17B11, HSPA1A, HSPD1, HVCN1, IFI44, IFIT1, ITGAX, KMT5A, LMAN2L, LSAMP, LTO1, LUM, LY86, LYPD2, LYZ, MAD2L2, MAGOHB, METTL21A, MKKS, MMP12, MMP2, MPO, MRPS18B, MS4A7, NAGLU, NAPSA, NCAM2, NCKAP1L, NIP7, NQO2, NUCB1, NUDT18, OAS2, OGFR, OGN, OLFML3, OTOP1, P2RY14, PARG, PFKL, PLAC8, PLEKHA4, PLEKHG3, PRKCZ, PSMB2, PSMD5, PTTG1IP, RAB31, RAB38, RAPGEF3, RECK, RHBDF1, RHOBTB2, RHOJ, RPS19, RUSC2, S1PR2, SARAF, SEC14L1, SIDT2, SLC11A1, SLC22A17, SLC26A11, SLC5A3, SMOC1, SNUPN, SNX4, SON, SORBS1, SRD5A2, SRSF9, SS18L1, STEAP4, SURF2, TBXAS1, TCIRG1, TGFBRAP1, TGIF1, THBS2, TMEM14A, TOLLIP, TPCN1, TPM3, TRAM1, TREM2, TRMT6, TUBB6, TUG1, TYROBP, UBR7, ULK2, URM1, USP18, VCAM1, XPA, YTHDF3, ZBED3, ZFP36, ZMIZ1
Column: elife-30054-supp1.xlsx-DRGs-DEG-ILMN_Gene

Genes (640): AAAS, AARS1, ABCA4, ABCC8, ABCC9, ABCD1, ABCD3, ABR, ACADVL, ACAT1, ACO2, ACSL4, ACTA1, ACTB, ACTC1, ACTN2, ADAM12, ADAMTS13, ADIPOR2, ADK, ADORA1, ADSL, AGTRAP, AIF1, AIFM1, ALAS2, ALDH2, ALDH5A1, ALS2, ANO10, ANXA1, ANXA2, APAF1, APBB1, APOC1, APOE, APP, APRT, AQP1, ARF6, ARRB2, ARSA, ASAH1, ASIC1, ASIC2, ASPM, ATCAY, ATF4, ATOX1, ATP13A2, ATP1A2, ATP2A2, ATP6AP2, ATXN1, ATXN2, AURKA, AVEN, B2M, BAD, BAX, BBC3, BCL6, BCS1L, BDNF, BIN1, BIRC5, BLM, BMI1, BMP1, BMP4, BMP6, BMP7, BOK, BSCL2, BTK, BTLA, C4A, C4B, CACNA1G, CACNA2D1, CACNG2, CAMK2A, CAMP, CAPN3, CASK, CASP1, CASP8, CASP9, CASQ2, CAV1, CAV3, CBR1, CCL11, CCL2, CCL3, CCL4, CCL5, CCL7, CCN1, CCN2, CCNB1, CCND2, CCNE1, CCR5, CD14, CD163, CD200, CD22, CD27, CD274, CD33, CD44, CD52, CD63, CD68, CD79A, CD79B, CD86, CDC42, CDC6, CDC7, CDK1, CDK2, CDK5, CDKN1A, CDKN1C, CDR2, CDT1, CEACAM1, CFH, CFP, CHKB, CHRNA9, CIB1, CIB2, CLDN11, CLN6, CLOCK, CLPB, CLU, CNGA3, CNR2, COL18A1, COL1A1, COL1A2, COL3A1, COL4A1, COL4A2, COL6A1, COL6A2, COL9A2, COMP, COQ8A, COQ9, CRCP, CREBBP, CRELD1, CRHR1, CRY2, CRYAB, CSRP3, CSTB, CTNNA1, CTSB, CUL7, CX3CL1, CXCL1, CXCL10, CXCR4, CYP27A1, DAG1, DAO, DARS1, DBF4, DBP, DBT, DCN, DCT, DENND2B, DES, DKK1, DLK1, DLST, DMPK, DNM1L, DNMT1, DNMT3L, DOK7, DPP4, DPT, DRD2, DRD5, DTNB, DUSP1, DYSF, E2F1, ECI2, ECM1, EDNRB, EFNB3, EFS, EGF, EGFR, EGR1, EGR2, EHMT1, EIF2B1, ELN, ELOVL1, EP300, EPHA4, EPHX1, EPM2A, ESPN, ESRRB, ETFDH, EYA4, EZH2, FABP3, FAH, FANCD2, FBN1, FEN1, FGFR1, FHL1, FIS1, FLCN, FLNA, FLT1, FNDC5, FOS, FOXC1, FOXO4, FOXP1, FSTL1, FURIN, FXN, FYN, GAA, GABRA3, GABRB3, GAK, GALC, GAMT, GATA4, GBA1, GCK, GDF15, GHR, GMDS, GNAQ, GNB3, GNPAT, GNPTAB, GNPTG, GPC3, GPR17, GPT, GPX1, GRIA2, GRK2, GRM1, GRN, GSDME, GSTM1, GSTT1, GTF2I, GTF2IRD2, GUCA1A, HCFC1, HCN2, HDAC1, HDAC3, HDAC5, HEXA, HEXB, HFE, HGS, HIPK2, HIRA, HJV, HMOX1, HOMER1, HPRT1, HRC, HSF1, HSPA1A, HSPA1B, HSPB1, HTATIP2, HTRA1, HUS1, ICAM1, ICOS, IDH1, IDH2, IGF1, IGF2, IGFBP2, IGFBP4, IGFBP5, IGFBP7, IKZF1, IL2RG, IL33, IL6, ILK, IMMP2L, IMMT, IMPACT, INSR, IRF8, ISG15, ITGAX, ITGB2, ITGB4, IVD, JUNB, KAT5, KCNB1, KCNC1, KCNS1, KCNV2, KCTD7, KEL, KRAS, L2HGDH, LAMP2, LARS1, LBP, LCA5, LCAT, LCN2, LDB3, LGALS3, LIFR, LIMK1, LIPA, LMNA, LPL, LRP1, LRRK2, LSR, LUM, MAL, MAOB, MAP2K2, MAPK1, MAPK14, MAPK3, MAPK6, MAPK8, MAPKAPK2, MAPT, MARCKS, MARCO, MBD1, MCAM, MCC, MCM2, MCM3, MCM4, MDM2, MECP2, MED12, MEF2C, MEN1, MFF, MFN1, MFN2, MGP, MMP14, MMP2, MMP3, MOBP, MPO, MPV17, MRC1, MSH6, MSN, MT3, MTO1, MTOR, MUSK, MVP, MX2, MYD88, MYH2, MYH6, MYH9, MYL2, MYL3, MYO5A, MYO7A, MYOG, MYOM1, MYOT, MYT1, NAGLU, NAPA, NAV1, NHEJ1, NHLRC1, NIPA1, NKX2-2, NLGN2, NLGN3, NME1, NOP56, NOS2, NOTCH1, NPAS4, NPM1, NPR1, NQO1, NR2E1, NRAS, NRL, NRM, NRN1, NRXN2, NTRK2, OAT, OMD, OMG, OPTN, OSM, P2RX4, P2RY1, PAK1, PANK2, PANX1, PARK7, PARP1, PARVA, PBK, PCNT, PDE4A, PDGFRA, PDHA1, PDHB, PDK1, PDK2, PDK4, PDPN, PER1, PEX6, PF4, PFKL, PGAP2, PGD, PGP, PHEX, PIGF, PIGO, PINK1, PLG, PLK1, PLTP, PML, PMM2, PMP22, PNKD, PNKP, POLG, POLR3B, POMT2, PON2, PPARG, PPARGC1A, PPT1, PRC1, PREP, PRKCD, PRKCE, PRODH, PTGER4, PTK2, PTN, PTPN1, PTPRC, PTX3, RAB3A, RAB3GAP2, RAF1, RAMP1, RAN, RARS1, RB1, RBFOX1, RBM15, RBP4, RCAN1, RCAN2, RECK, RELA, RELN, RET, RFC1, ROBO1, ROCK1, RPS6, RRM1, RRM2, RTEL1, RUNX1, S100A1, S100A4, S100B, SAG, SCN1A, SELL, SEMA3A, SEMA3F, SERPINE2, SERPING1, SET, SF1, SFRP2, SHF, SIL1, SIRPA, SIRT1, SIRT2, SIRT3, SKP2, SLA, SLC11A2, SLC17A7, SLC1A1, SLC1A2, SLC1A3, SLC20A2, SLC2A1, SLC2A4, SLC40A1, SLC6A1, SLC6A9, SMAD3, SMAD4, SMARCB1, SMARCE1, SMG1, SNCA, SNN, SOCS3, SOD2, SON, SOX9, SPARC, SPAST, SPN, SPP1, SRC, SRD5A2, SRF, SRI, SRL, SRM, SRPX2, SSBP1, STAT3, STMN2, STXBP1, SYNC, SYP, SYT4, TAC1, TAL1, TARDBP, TBCA, TBX1, TCAP, TCF7L2, TDP1, TEC, TECR, TEF, TES, TFAM, TFB1M, TFRC, TGFB1, TGFB2, TGFBR1, TGFBR2, THBD, THBS1, THY1, TIMELESS, TIMP1, TIMP3, TIPIN, TK2, TLR2, TLR7, TNC, TNFRSF11A, TNFRSF11B, TNFRSF1A, TNNC1, TOP2A, TP53, TPM1, TPM2, TPM3, TPP1, TRAPPC9, TREM1, TRMU, TRPM6, TRPS1, TRRAP, TSC2, TSPO, TST, TTC3, TTF1, TTL, TTN, TULP1, TWIST1, TWNK, UBE2N, UBE3B, UBE4B, UCP3, ULK1, UNG, USP19, VAMP2, VCAM1, VIM, VIT, VWF, WARS1, WDR1, WLS, XPA, ZEB2
Column: elife-30054-supp6.xlsx-Pubmed_screen_with_Tags-Genes
Caption: and present in the co-expression modules associated with behavioral and pathological key-terms (Eg: ataxia; **Supplementary file 6**)  Literature annotation of genes associated with the observed phenotype in FRDAkd mice.Table providing differentially expressed gene’s association with observed phenotype in FRDAkd mice based on the published literature by testing association with the key-words: ataxia, cardiac fibrosis, early mortality, enlarged mitochondria, excess iron overload, motor deficits, muscular strength, myelin sheath, neuronal degeneration, sarcomeres, ventricular wall thickness, and weight loss in the PubMed database for every gene. The total number of hits (publications) for each gene are represented

Paper: PMC5736353
